Paper: PMC10768060
Gene lists read by software from the paper's tables and supplementary files (Rummagene). Names were converted to human gene symbols, whatever the organism studied; row order is not kept.

Column: gkad831.nxml--Antigen
Caption: identified a total of 6572 ADCs (which comprised 359 approved by FDA/in clinical trials, 50**1**)  A list of worldwide antibody–drug conjugates that have been approved for clinical use (as of August 2023, in a reverse chronological order of their approval dates)FRαTFHER2CD19EGFRBCMATROP2Nectin-4CD79bCD22CD30CD33
Genes (9): CD19, CD22, CD33, EGFR, ERBB2, TACSTD2, TF, TNFRSF17, TNFRSF8
